Source: Rummagene, which extracts columns of genes from supplementary tables. Genes are given as human symbols even where the study used another organism, and not in the table's order.

Genes (1464): A2M, AAK1, AATF, ABCA1, ABCB7, ABCC4, ABHD3, ABI1, ABI3, ABL1, ABL2, ABR, ACACA, ACAP2, ACBD6, ACER3, ACIN1, ACP3, ACSL1, ACSL3, ACSL4, ACTR2, ACTR3, ADAM28, ADAM9, ADAMTSL2, ADAP2, ADGRB3, ADGRE2, ADGRG1, ADPGK, AFF3, AFF4, AFTPH, AGFG1, AGO4, AGPAT3, AGPS, AGTPBP1, AIDA, AIG1, AK2, AKAP10, AKAP13, AKNA, AKT3, ALCAM, ALOX5, ALPK1, AMD1, ANAPC10, ANAPC16, ANGPT2, ANK2, ANKH, ANKRD10, ANKRD11, ANKRD12, ANKRD17, ANKRD22, ANKRD44, ANKS1A, ANKUB1, ANO6, ANOS1, ANXA4, AOAH, AP2A2, AP3B1, APAF1, APBB1IP, APLP2, APMAP, APOC1, APPL2, ARB2A, ARFGAP3, ARFGEF1, ARGLU1, ARHGAP12, ARHGAP15, ARHGAP17, ARHGAP18, ARHGAP20, ARHGAP21, ARHGAP22, ARHGAP26, ARHGAP32, ARHGAP6, ARHGEF7, ARID4B, ARIH1, ARIH2, ARL8B, ARMH3, ARPC2, ASAP1, ASCC3, ASPH, ASTN1, ASXL1, ASXL2, ATAD2B, ATF6, ATG5, ATG7, ATP11A, ATP11B, ATP11C, ATP13A3, ATP1B1, ATP1B3, ATP2A2, ATP2B4, ATP2C1, ATP8B1, ATR, ATXN1, ATXN10, AUTS2, AVL9, AZIN2, B2M, B4GALT1, B4GALT5, BABAM2, BACH1, BASP1, BAZ1A, BBX, BCAS3, BCAT1, BCL2, BCL2A1, BCL2L1, BCL6, BCO2, BHLHE41, BICRAL, BIN2, BIRC6, BLNK, BMAL1, BMP2K, BNC2, BNIP2, BNIP3L, BRAF, BRD4, BRWD1, BRWD3, BTAF1, BTBD7, BTG2, C12orf75, C1QA, C1QB, C1QC, C1orf162, C5orf15, C9orf72, CAB39, CABIN1, CACNA1D, CACNB4, CADM2, CALCR, CAMK1D, CAMK2D, CAMKMT, CANX, CAPZA1, CAPZA2, CAPZB, CARD11, CARMIL1, CASP1, CASP4, CAST, CCDC200, CCNH, CCNL1, CCNT2, CCNY, CCSER2, CD14, CD163, CD163L1, CD300A, CD55, CD58, CD74, CD93, CDC27, CDC42SE1, CDC42SE2, CDC73, CDH23, CDK8, CDKAL1, CDKN1A, CDYL, CEBPB, CEBPD, CECR2, CELF2, CEMIP2, CEP170, CEP350, CEP83, CEP85L, CEPT1, CERS6, CGGBP1, CHCHD3, CHCHD7, CHD1, CHD1L, CHD7, CHD9, CHFR, CHI3L1, CHST11, CHST15, CHSY1, CIITA, CKB, CLASRP, CLEC16A, CLEC7A, CLTC, CLU, CMIP, CMSS1, CMTM6, CMTM7, CNDP2, CNOT1, CNOT2, CNOT4, COG5, COLGALT1, COMMD10, COP1, COPA, CORO1C, COTL1, CPEB4, CPED1, CPM, CPVL, CREB5, CREM, CRLS1, CSF1R, CSF2RA, CSGALNACT1, CSNK1A1, CSNK1D, CTBP2, CTNNA3, CTNNB1, CTSB, CTSC, CTTNBP2, CUL1, CUX1, CX3CR1, CYBC1, CYFIP1, CYLD, CYRIA, CYRIB, CYSLTR1, CYTH1, CYTH4, DAAM1, DAP3, DARS1, DBNL, DCAF6, DCP2, DCTN4, DDIT4, DDX10, DDX21, DDX3Y, DDX46, DDX5, DDX60L, DEK, DENND11, DENND1A, DENND3, DENND4A, DENND5A, DEPTOR, DHRS9, DHX15, DHX32, DHX9, DICER1, DIP2A, DIP2B, DISC1, DLEU7, DLG1, DLG2, DNAJB6, DNAJC1, DNAJC13, DNAJC15, DNAJC3, DNAJC5, DNM1L, DNM2, DNMT3A, DOCK10, DOCK11, DOCK2, DOCK4, DOCK5, DOK3, DPYSL2, DSCAM, DSE, DTNA, DTNB, DTNBP1, DUSP1, DYM, E2F3, EAF2, ECPAS, EDEM3, EEF1A1, EEFSEC, EEIG2, EEPD1, EFR3A, EGLN1, EHBP1L1, EHMT1, EIF2A, EIF2B3, EIF2S2, EIF3A, EIF3E, EIF3H, EIF4A1, EIF4A2, EIF4B, EIF4G3, EIF5B, EIPR1, ELF1, ELF2, ELL, ELL2, ELMO1, ELOVL5, EML1, EML4, ENO1, ENOX2, EPB41L3, EPHB2, EPRS1, EPS15, EPS8, EPSTI1, ERC1, ERC2, ERCC6, ERCC8, ERGIC1, ERICH1, ERO1A, ERP44, ESYT2, ETFA, ETNK1, ETS2, ETV6, EXOC4, EXOC6, EXT1, F13A1, FAF1, FAM110B, FAM120A, FAM135A, FAM13A, FAM13B, FAM149A, FAM168A, FAM20A, FAR1, FAR2, FARS2, FARSB, FBXL20, FBXL5, FBXW11, FBXW7, FCER1G, FCGBP, FCGR1A, FCGR2A, FCGR3A, FGD2, FGD4, FHIT, FIG4, FILIP1L, FKBP15, FKBP5, FLOT1, FLOT2, FLVCR2, FMN1, FMNL1, FMNL2, FMNL3, FNBP4, FNDC3A, FNDC3B, FNIP2, FOS, FOSL2, FOXJ3, FOXN3, FOXO3, FPR1, FRMD4A, FRYL, FTH1, FTL, FTO, FUBP1, FUS, FUT8, FXR1, FYB1, G3BP1, GAB3, GAK, GALNT10, GAREM1, GARNL3, GAS6, GAS7, GATAD2A, GBE1, GBF1, GCA, GCNT2, GDI2, GGA2, GIGYF2, GIPC2, GIT2, GK, GLB1, GLCCI1, GLDN, GLIPR1, GLS, GLUD1, GLUL, GMDS, GNA13, GNAI3, GNAQ, GNB1, GNG7, GNL3, GOLGA4, GOLGA8A, GOLPH3, GPATCH2L, GPBP1, GPCPD1, GPD2, GPHN, GPI, GPR155, GPR34, GPR65, GPRIN3, GRAMD1A, GRAMD1B, GRAMD4, GRB2, GRID2, GRIK1, GSK3B, GUCY1A1, H2AC6, H2BC18, H3-3A, H3-3B, HACE1, HAMP, HAVCR2, HCK, HCLS1, HDAC4, HDAC8, HDAC9, HDLBP, HEATR1, HEATR3, HEATR5B, HELZ, HERPUD1, HIF1A, HIPK2, HIPK3, HIVEP2, HIVEP3, HK1, HK2, HLA-B, HLA-DPB1, HLA-DRA, HM13, HMBOX1, HMOX1, HNRNPA1, HNRNPA2B1, HNRNPA3, HNRNPC, HNRNPDL, HNRNPF, HNRNPH1, HNRNPK, HNRNPM, HNRNPU, HOOK3, HPS5, HRH2, HS2ST1, HS3ST4, HSD17B12, HSP90B1, HSPA1A, HSPA1B, HSPA5, HSPD1, HSPH1, HTRA1, HTT, HUWE1, IARS1, IBTK, ID2, IDH1, IER2, IFI16, IFI44L, IFNAR1, IFNGR1, IFNGR2, IGF1, IGF2R, IKBKE, IKZF1, IKZF2, IL10RA, IL17RA, IL18, IL1B, IL1RAP, IL21R, IL4R, IL6R, IL6ST, IMMP2L, IMMT, INAFM2, INKA2, INO80, INPP4A, INPP5D, INSYN2B, INTS10, INTS6, INVS, IPCEF1, IPO7, IQCB1, IRF8, IRS2, ITCH, ITGA9, ITGAV, ITGAX, ITGB2, ITGB5, ITM2B, ITPR1, ITPR2, ITSN2, IWS1, JAK2, JAK3, JAZF1, JDP2, JUNB, KANK1, KAT6A, KATNBL1, KBTBD12, KCNIP4, KCNK13, KCNMA1, KCNQ3, KCTD12, KDM1B, KDM2A, KDM3A, KDM4B, KDM4C, KHDRBS3, KIAA0232, KIAA0586, KIDINS220, KIF16B, KIF26B, KIF5B, KIFC3, KLF12, KLF3, KLF6, KLHL2, KLHL5, KLHL8, KMT2C, KMT2E, KPNA4, KPNB1, KTN1, LACTB, LAIR1, LAP3, LAPTM5, LARGE1, LARP4, LARP4B, LARS1, LAT2, LCOR, LCP1, LCP2, LDHA, LGALS8, LHFPL2, LILRB1, LIMK2, LITAF, LMBRD1, LMNB1, LMO2, LNPEP, LPAR1, LPCAT1, LPCAT2, LPP, LRMDA, LRP1, LRP1B, LRPPRC, LRRC69, LRRC8B, LRRFIP1, LRRK1, LTBR, LY96, LYN, LYRM4, LYST, MACROH2A1, MAD1L1, MAF, MAFB, MAN1A1, MAN1A2, MAN1C1, MAN2A1, MAP1B, MAP2K6, MAP3K1, MAP3K2, MAP3K20, MAP3K5, MAP3K8, MAP4, MAP4K4, MAP4K5, MAPK14, MAPKAP1, MARCHF1, MARCHF3, MARCHF6, MARCHF7, MARCKS, MARK3, MAT2A, MAX, MB21D2, MBD4, MBNL2, MBP, MCF2L2, MCL1, MCMBP, MDN1, MED12L, MED27, MEF2A, MEF2C, MERTK, METTL9, MFF, MFSD1, MGAT1, MGAT4A, MGAT5, MGLL, MIA3, MIMS1, MIOS, MIS18BP1, MKLN1, MKNK1, MLLT10, MLXIP, MOB1A, MORC1, MORF4L2, MPRIP, MPZL1, MRC1, MRC2, MRPS27, MRTFA, MS4A4A, MS4A6A, MSH3, MSN, MSR1, MT-ATP6, MT-CO1, MT-CO2, MT-CO3, MT-ND1, MT-ND2, MT-ND3, MT-ND4, MTCH1, MTDH, MTHFD1L, MTHFD2, MTR, MTREX, MTSS1, MTURN, MVB12B, MX1, MXD1, MYCBP2, MYO10, MYO1E, MYO1G, MYO9B, NAA15, NAA25, NAALADL2, NABP1, NAIP, NAMPT, NASP, NAV2, NAV3, NBAS, NBDY, NCF4, NCK2, NCKAP5, NCOA1, NCOR2, NDUFAF2, NEDD4L, NEDD9, NEK6, NETO2, NF1, NFAT5, NFATC2, NFE2L2, NFKB1, NFKBIZ, NGLY1, NIBAN1, NLN, NLRC5, NLRP1, NOL10, NOL4L, NOP58, NPL, NR3C2, NRDC, NRIP1, NSD3, NSMAF, NSMCE2, NT5C2, NUAK1, NUDCD3, NUFIP2, NUMB, NUP42, NUP58, NUP98, NXN, OLA1, OLFML2B, OPRM1, OSBPL11, OSBPL6, OTULINL, OXSR1, P2RY12, P2RY13, P3H2, P4HA1, PABPC1, PACS1, PACSIN2, PADI2, PAG1, PAK2, PAPOLA, PAPOLG, PAQR3, PARG, PARP14, PARP9, PARVG, PAXBP1, PBRM1, PBX1, PCBP2, PCCA, PCDH9, PCNX1, PCNX4, PCSK5, PDCD6IP, PDE3B, PDE4B, PDE4D, PDE5A, PDE8A, PDE9A, PDIA6, PDK1, PDK3, PDS5B, PDXK, PELI1, PELI2, PER3, PFKFB3, PFKFB4, PGCKA1, PGK1, PGM5, PGS1, PHC2, PHF20, PHF21A, PHIP, PHYKPL, PIAS1, PID1, PIK3AP1, PIK3C2A, PIK3R1, PIK3R5, PIKFYVE, PIM1, PIP4K2A, PIP5K1A, PIP5K1B, PISD, PITPNA, PITPNB, PJA2, PKD2, PKM, PLA2G4A, PLAC8, PLAT, PLAUR, PLCB2, PLCXD3, PLD1, PLEKHA2, PLK3, PLSCR1, PLTP, PLXND1, PMEPA1, PMM2, PMS1, PNKD, POLK, POM121, POU2F2, PPA1, PPARD, PPHLN1, PPIP5K2, PPP1CB, PPP1R12A, PPP1R3B, PPP2R2A, PPP4R1, PPP4R2, PPP6R3, PRDM11, PREP, PREX1, PRIM2, PRKCA, PRKD3, PRKDC, PRKN, PRMT2, PROS1, PRP4K, PRPF40A, PRR5, PRRC2C, PSMA1, PSMB7, PSMD1, PSMD14, PSME4, PSTPIP2, PTBP2, PTEN, PTK2, PTK2B, PTMA, PTP4A2, PTPN1, PTPN14, PTPN2, PTPRC, PTPRE, PTRH2, PUM2, PUM3, PUS7, PXN, PYGL, QKI, QTMAN, R3HCC1L, R3HDM1, RAB10, RAB11A, RAB12, RAB1A, RAB20, RAB27A, RAB31, RAB3GAP1, RAB3GAP2, RAB7A, RAB8B, RABGGTB, RAD23B, RAF1, RALGAPA1, RALGAPA2, RALGPS2, RANBP2, RANBP9, RAP1A, RAP1B, RAPGEF2, RAPH1, RASA1, RASA2, RASAL2, RASGEF1C, RASSF2, RASSF4, RASSF8, RB1, RBM39, RBM47, RBM6, RBMS1, RBMX, RBPJ, RCC1, RCOR1, REL, RELCH, RERE, RGL1, RGS1, RGS10, RGS16, RHBDF2, RHOB, RHOBTB3, RHOT1, RIC1, RIF1, RIN2, RIN3, RLF, RNASET2, RNF111, RNF114, RNF125, RNF13, RNF144B, RNF145, RNF149, RNF150, RNF175, RNF217, RNF24, RNGTT, RNMT, ROCK1, ROR2, RPL11, RPL13, RPL31, RPL37, RPL37A, RPL41, RPL5, RPL6, RPLP0, RPLP1, RPS19, RPS2, RPS24, RPS6, RPS6KA2, RPS6KA3, RPS6KA5, RPS6KC1, RPS8, RPS9, RPSA, RPTOR, RRBP1, RREB1, RRP1B, RSRC1, RSU1, RTTN, RUFY3, RUNX1, RUNX2, RYK, RYR1, SACM1L, SAFB, SAMHD1, SAT1, SBF2, SBNO2, SCAF11, SCAPER, SCFD1, SCFD2, SCIN, SCLT1, SCYL2, SDCBP, SDCCAG8, SDK1, SEC14L1, SEC24B, SEC24D, SEC31A, SEC63, SEL1L, SELPLG, SEPTIN6, SEPTIN9, SERGEF, SERP1, SERPINA1, SERPINB1, SERPINB6, SERPINB9, SETBP1, SETD5, SF1, SFMBT2, SFT2D2, SGK3, SH3BGRL, SH3BP2, SH3GLB1, SH3PXD2B, SH3RF3, SH3TC1, SHOC1, SHOC2, SIGLEC10, SIGLEC9, SIL1, SIPA1L1, SIPA1L2, SIRPB2, SKAP2, SKIC3, SKIL, SLA, SLC10A7, SLC11A1, SLC11A2, SLC12A9, SLC15A2, SLC16A3, SLC1A3, SLC20A1, SLC20A2, SLC22A23, SLC25A13, SLC25A19, SLC25A32, SLC25A37, SLC29A3, SLC2A13, SLC2A3, SLC2A5, SLC2A9, SLC30A7, SLC31A1, SLC36A4, SLC38A2, SLC39A10, SLC39A11, SLC4A7, SLC5A9, SLC7A1, SLC7A5, SLC7A6OS, SLC8A1, SLMAP, SLTM, SMAP1, SMAP2, SMARCC1, SMC5, SMCHD1, SMCO4, SMG1, SMG7, SMIM35, SMYD3, SNAP23, SNAP25, SNCA, SND1, SNX1, SNX13, SNX27, SNX29, SOAT1, SOCS3, SOCS6, SOD2, SON, SORL1, SP100, SP110, SPAG9, SPARCL1, SPATA13, SPATA6, SPECC1, SPG11, SPIDR, SPIN1, SPNS2, SPP1, SPRED1, SPTLC1, SPTLC2, SPTLC3, SREK1, SRFBP1, SRGAP1, SRGAP2, SRGAP2B, SRGAP3, SRGN, SRSF10, SRSF4, SRSF7, SSBP2, SSH1, SSH2, ST6GAL1, ST6GALNAC3, ST8SIA4, STAB1, STAG1, STARD13, STAT2, STAT3, STAT5B, STAT6, STAU1, STK3, STK32B, STK38, STK4, STOM, STRBP, STRN3, STT3B, STX12, STX18, STX6, SUCLG2, SUGP2, SUMF1, SUSD6, SWAP70, SYNCRIP, SYNDIG1, SYT1, SYT17, SYTL3, TAB2, TAF15, TAF1B, TAF1D, TANC1, TANC2, TANK, TAOK1, TAOK3, TASOR2, TBC1D14, TBC1D16, TBC1D2B, TBC1D30, TBC1D4, TBC1D8, TBCA, TBL1XR1, TCAIM, TCERG1, TCF12, TCF4, TET2, TFDP2, TFEC, TFRC, TG, TGFBR1, TGFBR2, TGOLN2, THEMIS2, THRAP3, TIAL1, TIAM1, TIGAR, TLE4, TLN2, TLR1, TLR10, TLR2, TLR5, TM9SF4, TMC8, TMED8, TMEM117, TMEM131, TMEM131L, TMEM156, TMEM163, TMEM165, TMEM176B, TMEM181, TMEM39A, TMEM51, TMSB4X, TMTC2, TMX3, TNFAIP8, TNFRSF10D, TNFRSF1A, TNFRSF1B, TNFSF13B, TNKS2, TNPO1, TNPO3, TNRC18, TNRC6B, TNS3, TOP1, TPK1, TPM3, TPM4, TPP2, TPT1, TRA2B, TRABD, TRAPPC10, TRAPPC9, TRERF1, TRIM14, TRIM22, TRIM25, TRIM27, TRIM44, TRIM5, TRIP12, TRPM2, TRPS1, TSC22D2, TSPAN14, TTC17, TTC19, TTC28, TTC3, TTLL5, TUBA1B, TXNIP, TYMP, UBA2, UBA6, UBAP1, UBASH3B, UBE2D2, UBE2D3, UBE2E2, UBE2G2, UBE2J1, UBE3C, UBR1, UBR2, UBR3, UBR4, UBR5, UBXN2B, UGCG, UGGT2, UGP2, UIMC1, ULK2, UPF2, URI1, USP10, USP15, USP3, USP32, USP34, USP47, USP53, USP9X, USP9Y, UTP18, UVRAG, VAPA, VEGFA, VGLL4, VMP1, VOPP1, VPS13B, VPS13C, VPS13D, VPS37A, VPS53, VPS54, VPS8, VPS9D1, VRK2, VSIG4, VSIR, VTI1A, WAC, WAPL, WARS1, WDFY3, WDFY4, WDR41, WDR43, WDR7, WIPF1, WLS, WNK1, WNT5A, WSB1, WWC2, WWOX, XBP1, XKR6, XPO6, XRCC4, XRCC5, XRN1, XRN2, YBX1, YBX3, YEATS2, YME1L1, YTHDF3, YWHAG, ZBTB1, ZBTB16, ZBTB20, ZC3H7A, ZC3HAV1, ZCCHC7, ZFAND3, ZFAND6, ZFC3H1, ZFP36, ZFP36L1, ZFP36L2, ZMAT1, ZMAT3, ZMYM2, ZMYM4, ZMYND11, ZNF100, ZNF106, ZNF277, ZNF280D, ZNF292, ZNF33A, ZNF407, ZNF516, ZNF609, ZNF652, ZNF654, ZNF710, ZNF81, ZNF846, ZNG1A, ZNG1E, ZNRF1, ZNRF2, ZRANB2
Column: 41586_2025_9534_MOESM3_ESM.xlsx-Supplementary_Table_9-Unnamed_46

Genes (1278): A2M, AAK1, AATF, ABCC1, ABHD3, ABI2, ABL1, ABL2, ABR, ACAP2, ACBD6, ACER3, ACP3, ACSL1, ACSL3, ACSL4, ACTB, ACTG1, ACTR2, ACTR3, ADAM28, ADAMTS10, ADAMTS2, ADAP2, ADCY7, ADGRE2, ADGRG1, ADK, ADM, AFG2A, AFTPH, AGO3, AGPAT5, AGPS, AGTPBP1, AHCYL2, AIDA, AIG1, AKR1A1, AKT3, ALPK3, AMD1, ANAPC5, ANGPT2, ANKFY1, ANKIB1, ANKRD11, ANKRD12, ANKRD17, ANKRD37, ANKS1A, ANKUB1, ANO10, ANO6, ANOS1, ANXA4, AOAH, AOPEP, AP1B1, AP3B1, APBA1, APBA2, APLP2, APMAP, APPL1, APPL2, ARB2A, ARFGEF1, ARFIP1, ARHGAP12, ARHGAP17, ARHGAP20, ARHGAP22, ARHGAP24, ARHGAP25, ARHGAP32, ARHGDIB, ARHGEF11, ARHGEF6, ARHGEF7, ARID1B, ARID3A, ARID4B, ARL15, ARMC8, ARPC1B, ARPC2, ARRDC3, ARSB, ASAP1, ATAD1, ATF6, ATF7IP, ATP10D, ATP11C, ATP13A3, ATP2A2, ATP2B1, ATP8B1, ATP8B4, ATRN, ATXN10, ATXN2, ATXN7L1, AUH, B4GALT1, BACH1, BAIAP2, BAZ2B, BBX, BCAR3, BCAT1, BCKDHB, BCL2L1, BDP1, BHLHE40, BIN1, BLNK, BLTP2, BLTP3A, BNIP3L, BRD10, BRD7, BROX, BRWD3, BTAF1, BTBD10, BTBD7, BTBD9, BTG1, BTRC, C1QA, C1QB, C1QC, C3, C6orf62, CA5B, CAB39, CABIN1, CACNA1A, CACNA1D, CAMK1D, CAMK2D, CAPN7, CAPZA1, CAPZA2, CARMIL1, CARS1, CBFB, CCDC137, CCDC200, CCDC6, CCDC88A, CCND3, CCNY, CCT3, CD14, CD163, CD163L1, CD2AP, CD4, CD55, CD69, CD83, CD93, CDC123, CDC42SE1, CDK12, CDK13, CDK6, CDKAL1, CDKN1A, CDYL, CEACAM21, CEBPB, CEBPD, CELF2, CEMIP2, CEP128, CERK, CFAP97, CHCHD3, CHCHD7, CHD7, CHD9, CHI3L1, CHST15, CHSY1, CIITA, CIRBP, CKAP5, CLCN3, CLPB, CLTA, CLTC, CLYBL, CMKLR1, CMSS1, CMTM7, CNOT4, COA1, COG5, COMMD1, COMMD10, COP1, COPA, CORO1A, COTL1, CPEB4, CPED1, CPQ, CREB1, CREB3L2, CREB5, CREBBP, CREBRF, CREG1, CREM, CRK, CSF1R, CSF2RA, CSF3R, CSPP1, CTNNB1, CTSB, CTSC, CTSZ, CUX1, CWC27, CX3CR1, CXCR4, CYB5R4, CYBA, CYBB, CYREN, CYRIA, CYTH4, CYTIP, DAAM1, DACT3, DAP, DARS1, DCAF10, DCLRE1C, DCP2, DCTN4, DDIT4, DDX10, DDX17, DDX3Y, DDX5, DDX60L, DECR1, DENND1A, DENND3, DENND5A, DEPTOR, DHRS3, DHRSX, DHX29, DIAPH2, DICER1, DIP2B, DLEU7, DMXL2, DNAAF9, DNAJB1, DNAJB14, DNAJC10, DNAJC13, DNAJC3, DNAJC5, DNM1L, DNM2, DOCK10, DOCK2, DOCK4, DOCK8, DOP1A, DOT1L, DPH6, DPY19L3, DPYD, DR1, DSE, DST, DTNA, DTNB, DTNBP1, DUSP1, DUSP10, DYM, DYNC2I1, E2F3, EAF2, ECHDC1, EDA, EEA1, EGLN1, EHD4, EHMT1, EIF1, EIF3H, EIF4G3, EIPR1, ELK3, ELL2, EMB, EML4, ENO1, ENO4, ENOSF1, ENOX2, ENTPD1, EPB41L2, EPB41L3, EPC1, EPC2, EPS15, EPS8, ERC1, ERC2, ERGIC1, ERICH1, ERO1A, ERP44, ESF1, ESYT2, ETFA, ETV5, EVL, EXOC4, EXOC6, EXT1, EYA3, F13A1, FAF1, FAM110B, FAM120A, FAM133B, FAM135A, FAM13A, FAM149A, FAM162A, FAM168A, FAM177B, FAR1, FAR2, FARS2, FARSB, FBXL17, FBXO11, FBXO42, FBXW11, FCGBP, FCGR1A, FCHO2, FCHSD2, FGD2, FGD4, FGF11, FGL2, FILIP1L, FIRRM, FLI1, FLT1, FMN1, FMNL2, FNBP1, FNBP1L, FNBP4, FNDC3B, FOS, FOSL2, FOXK1, FOXN2, FOXN3, FOXO3, FOXP1, FRMD4A, FRMD4B, FRS2, FSCN1, FTH1, FTO, FUS, FUT8, FYB1, G2E3, G3BP1, GAK, GALK2, GALNT1, GALNT7, GAREM1, GARNL3, GAS6, GATM, GBE1, GBF1, GCA, GCNT2, GDAP1, GDI2, GIMAP4, GIMAP8, GIT2, GK, GLDN, GLIS3, GLS, GLUD1, GLUL, GMDS, GMPS, GNA13, GNAS, GNB4, GNG7, GNL3, GNLY, GNPTAB, GOLGA4, GOLGA8A, GPAT4, GPATCH2, GPATCH8, GPBP1L1, GPHN, GPI, GPNMB, GPR107, GPR155, GPR160, GPR183, GPR34, GPR75-ASB3, GRAMD1A, GRAMD4, GRB2, GRID2, GRIK1, GRK3, GSK3B, GSN, GSTCD, GTF2E2, H2AC6, H2BC18, H2BC5, H3-3B, HAVCR2, HBP1, HCK, HDAC4, HDAC9, HEATR1, HECTD2, HECTD4, HELZ, HIBCH, HIF1A, HILPDA, HIVEP2, HIVEP3, HK2, HLA-DPB1, HLA-DRB1, HMBOX1, HMGN1, HMOX1, HNMT, HNRNPC, HNRNPR, HNRNPU, HPGDS, HS3ST1, HS3ST4, HSD17B12, HSP90AA1, HSP90B1, HSPA5, IARS1, IBTK, ICA1, ICE1, IDE, IDH1, IFI16, IFI44L, IFNGR1, IFRD1, IGF2BP3, IGSF21, IKZF1, IKZF2, IL17RA, IL18, IL1RAP, IL4R, IL6ST, IMMP2L, IMMT, INF2, INPP4A, INPP5D, INSIG2, INSYN2B, INTS12, INVS, IPCEF1, IQCB1, IQGAP2, IRAG2, IRAK2, IRAK4, IREB2, IRF8, IRS2, ITGAM, ITGAV, ITGAX, ITGB5, ITPR2, ITPRIPL2, ITSN2, JAK2, JARID2, JAZF1, JMJD1C, JUN, JUNB, KANK1, KANSL1, KANSL1L, KATNBL1, KBTBD12, KCNIP1, KCNK13, KCNMA1, KCNQ1, KCNQ3, KCTD12, KDM1B, KDM2A, KDM3A, KDM4B, KDM4C, KDM7A, KHDRBS3, KIAA0232, KIAA0319L, KIDINS220, KIF16B, KIF2A, KLF3, KLF6, KLHDC10, KLHL18, KLHL2, KLHL24, KLHL28, KLHL5, KLHL6, KLHL8, KMT2E, KMT5B, KRCC1, KSR1, LAIR1, LAP3, LARP4, LARS1, LATS1, LCOR, LCP1, LCP2, LDHA, LGALS8, LHFPL2, LIMD1, LIMK2, LIMS1, LITAF, LMBRD1, LMO2, LONP2, LPAR5, LPAR6, LPCAT1, LPCAT2, LPP, LRBA, LRCH1, LRMDA, LRPPRC, LRRC69, LRRK1, LST1, LY86, LYN, LYRM4, LYVE1, MAF, MAFB, MALT1, MAML2, MAML3, MAN1C1, MAN2A1, MAP2K4, MAP3K2, MAP3K3, MAP3K5, MAP4, MAP4K4, MAPK1, MAPKAP1, MARCHF1, MARCHF7, MARCKS, MAX, MB21D2, MBD5, MBNL1, MBNL2, MBOAT7, MBP, MCF2L, MCM3AP, MCPH1, ME2, MED12L, MED27, MEF2D, MERTK, METTL15, METTL16, METTL25, MFF, MGA, MGAT1, MGAT5, MGST2, MICU3, MILR1, MIMS1, MIS18BP1, MKNK1, MLXIP, MMP24OS, MNAT1, MOB1B, MON2, MOSMO, MPZL1, MRC1, MRPS27, MRRF, MRTFA, MS4A4A, MS4A7, MSH3, MSL1, MT-ATP6, MT-CO1, MT-CO2, MT-CO3, MT-ND3, MTCL2, MTCP1, MTDH, MTHFD1L, MTHFD2, MTMR10, MTSS1, MTUS1, MVB12B, MX1, MX2, MXD1, MXI1, MYCBP2, MYH9, MYO10, MYO1E, MYO1F, MYO5A, MYO9B, N4BP1, N4BP2L1, NAA20, NAA25, NABP1, NAMPT, NAP1L1, NAV3, NBDY, NCF1, NCK2, NCKAP5, NCOA3, NCOA5, NCOR1, NDFIP1, NDUFAF2, NDUFAF6, NEDD4L, NEK10, NEK6, NFATC1, NFATC2, NFE2L2, NFIA, NFIL3, NFX1, NGLY1, NLN, NOTCH1, NPFFR1, NPTN, NR3C1, NR4A2, NRIP1, NSMCE2, NUDT5, NUFIP2, NUMB, NUP160, NUP205, NUP58, NUS1, OGFRL1, OLA1, OLR1, OMG, OPRM1, ORC5, ORMDL1, OSBPL11, OSBPL3, OSBPL6, OSTF1, OTULINL, OXR1, P2RX7, P2RY12, P4HA1, PABPC1, PACSIN2, PADI2, PAK1, PALD1, PAM, PAPOLG, PARG, PARP9, PARVG, PCBD2, PCCA, PCNX2, PDCD6IP, PDE3B, PDE4B, PDE7A, PDE8A, PDGFB, PDIA6, PDK1, PDK3, PDS5A, PDSS2, PDXDC1, PDZD8, PELI1, PFKFB3, PFKFB4, PFKP, PGK1, PGM1, PGM5, PHACTR2, PHC2, PHF14, PHF21A, PHKB, PHTF2, PHYKPL, PIBF1, PIGN, PIK3AP1, PIK3CD, PIK3R1, PIK3R5, PIM1, PIP4K2A, PIP4P2, PIP5K1B, PITPNA, PITPNB, PKM, PLA2G15, PLAGL1, PLAUR, PLCL2, PLD1, PLEKHA2, PLEKHM2, PLIN2, PLSCR1, PMEPA1, PMS1, PNN, PNRC1, POU2F1, PPARD, PPIP5K2, PPP1CB, PPP1R12A, PPP1R12B, PPP1R3B, PPP2R5E, PPP3CA, PPP3CB, PPP4R2, PPT1, PRDM1, PRELID2, PRKAG2, PRKCA, PRKCB, PRKCD, PRKD3, PRKDC, PRKN, PRMT2, PRMT3, PRP4K, PRPF40A, PRRC2B, PSAP, PSMD14, PSTPIP2, PTEN, PTGES3, PTK2, PTPN9, PTPRA, PTPRC, PTPRE, PTPRJ, PUM3, PYGL, QSER1, R3HDM2, RAB10, RAB11FIP2, RAB14, RAB1A, RAB20, RAB28, RAB31, RAB39A, RAB3GAP2, RABGAP1L, RAD54L2, RAF1, RALA, RALGAPB, RALY, RANBP2, RANBP9, RAP1GDS1, RAP2A, RAPGEF1, RAPGEF2, RAPGEF4, RAPH1, RASA1, RASGEF1C, RASSF4, RASSF5, RB1, RBKS, RBM26, RBM41, RBMS1, RBPJ, RC3H1, RCBTB2, RCC1, RCL1, RCSD1, RECK, REEP5, REL, RELCH, REPS1, RER1, RERE, RFX2, RFX3, RGL1, RGS1, RGS10, RGS16, RGS19, RGS2, RHOB, RHOBTB3, RHOH, RHOQ, RIC8B, RICTOR, RILPL2, RIN3, RLF, RNASET2, RNF111, RNF144B, RNF149, RNF175, RNF19A, RNF24, RNGTT, RNMT, ROCK1, RPA3, RPL11, RPL12, RPL13, RPL13A, RPL23, RPL32, RPL37, RPL5, RPL6, RPL9, RPLP0, RPLP1, RPN2, RPRD1A, RPS19, RPS2, RPS24, RPS27A, RPS3A, RPS6KA2, RPS6KA3, RPS6KC1, RPS8, RPSA, RSBN1L, RSRP1, RSU1, RTCB, RTF2, RUBCN, RUBCNL, RUFY3, RUNX2, RYR1, S100PBP, SAMHD1, SAMSN1, SBF2, SBNO2, SCAF11, SCAPER, SCFD1, SCFD2, SCLT1, SDCBP, SDK1, SEC24D, SEC31A, SEL1L, SENP6, SEPTIN6, SERP1, SERPINB1, SERPINB9, SETD2, SF1, SFPQ, SGK1, SGK3, SGMS1, SH2D4A, SH3BP2, SH3PXD2B, SH3RF1, SH3RF3, SHLD1, SHLD2, SHOC1, SHOC2, SHPRH, SHTN1, SIK3, SIL1, SIN3A, SINHCAF, SIPA1L1, SKAP2, SLC10A7, SLC11A1, SLC16A3, SLC1A3, SLC22A23, SLC25A37, SLC2A1, SLC2A3, SLC2A5, SLC38A2, SLC39A10, SLC39A11, SLC43A2, SLC4A7, SLC6A6, SLC7A5, SLC7A6, SLC7A6OS, SLC7A7, SLC8A1, SLC9A9, SLCO2B1, SLX4IP, SMAD2, SMAP2, SMARCA2, SMARCAD1, SMC5, SMCHD1, SMG7, SMURF1, SND1, SNRNP70, SNX13, SNX2, SNX24, SOCS6, SON, SORT1, SOX5, SP100, SP110, SPATA1, SPATA6, SPCS3, SPECC1, SPOPL, SPP1, SPRED1, SPRED2, SPTLC2, SRBD1, SREBF2, SREK1, SRFBP1, SRGAP1, SRGAP2, SRGAP2B, SRGAP2C, SRGAP3, SRGN, SRSF11, SRSF2, SRSF7, SSBP1, SSPN, ST3GAL1, ST3GAL6, ST6GAL1, ST7L, STAB1, STAM, STAM2, STAT3, STIM1, STK38L, STT3B, STX7, STX8, SUCLG2, SULF2, SUMF1, SWAP70, SYNCRIP, SYTL3, SZT2, TAB2, TAF1B, TAF3, TANC1, TANC2, TASP1, TBC1D1, TBC1D14, TBC1D16, TBC1D22A, TBC1D4, TBC1D5, TBC1D8, TBC1D9, TBCK, TCERG1, TCF12, TCHP, TENM4, TENT2, TENT4A, TENT4B, TET2, TFEC, TFRC, TG, TGFB1, TGFBR1, TGFBR2, TGOLN2, THADA, THEMIS2, THRAP3, THUMPD2, TIAM1, TIAM2, TIMP2, TLE4, TLR1, TM6SF1, TM7SF3, TMBIM6, TMCC1, TMCC3, TMEM117, TMEM140, TMEM163, TMEM260, TMEM39A, TMEM51, TMLHE, TMPO, TMX3, TNFAIP8, TNFRSF1B, TNIP1, TNRC6A, TOM1, TPCN2, TPM3, TPP2, TRAK1, TRAPPC10, TRAPPC11, TRERF1, TRIM22, TRIM25, TRIM44, TRIP12, TRMT11, TRPM2, TSC22D2, TSPAN14, TTC14, TTC17, TTC7A, TUBA1B, TUBGCP2, TXNIP, TYMP, UBA1, UBA2, UBASH3B, UBC, UBE2E2, UBE2E3, UBE2G2, UBE2H, UBE2J1, UBE2R2, UBE3A, UBE3C, UBL3, UBXN2B, UGCG, UGGT2, ULK4, UMAD1, UPF2, URI1, USP12, USP24, USP33, USP36, USP37, USP45, USP47, USP53, USP6NL, VAV1, VEGFA, VEZT, VKORC1L1, VMP1, VOPP1, VPS13B, VPS13C, VPS54, VRK2, VSIG4, VTA1, VTI1A, VWA8, WASF2, WASHC4, WDFY2, WDFY3, WDFY4, WDR33, WDR43, WDR45B, WDR7, WDR70, WIPF1, WNK1, WNT5A, WSB1, WWP2, XBP1, XPO1, XPR1, XRN1, YBX3, YEATS2, YLPM1, YPEL2, YTHDC2, YTHDF3, YWHAZ, YY1AP1, ZBTB1, ZBTB16, ZBTB25, ZBTB46, ZC3HAV1, ZCCHC7, ZDHHC14, ZDHHC21, ZEB2, ZFP36, ZFP36L1, ZFP36L2, ZHX2, ZMIZ1, ZMYM2, ZMYM4, ZMYND11, ZMYND8, ZNF106, ZNF124, ZNF148, ZNF292, ZNF331, ZNF362, ZNF385D, ZNF518A, ZNF609, ZNF618, ZNF708, ZNF710, ZNF718, ZNF721, ZNF736, ZNF83, ZNG1A, ZNG1B, ZNRF2
Column: 41586_2025_9534_MOESM3_ESM.xlsx-Supplementary_Table_9-Unnamed_55

Paper: PMC12589125 (part 2 of 14)
